Paper: PMC6361981
Gene lists read by software from the paper's tables and supplementary files (Rummagene). Names were converted to human gene symbols, whatever the organism studied; row order is not kept.

Column: 41419_2018_1294_MOESM5_ESM.xlsx-Sheet1-Supplementary_table_1
Caption: (Promega, Leiden, the Netherlands). Sequences of all primers used are listed in Supplementary table **1**  Supplementary Table 1
Genes (15): CDH2, VIM, CDH5, ZEB1, SNAI2, CLDN1, CLDN5, ABCG2, SNAI1, OCLN, FN1, ABCB1, TWIST1, TAGLN, ZEB2
